Paper: PMC11639096
Gene lists read by software from the paper's tables and supplementary files (Rummagene). Names were converted to human gene symbols, whatever the organism studied; row order is not kept.

Column: mmc12.xlsx-S11_g4_gene_set_G4_wrt_G3_bound-Unnamed_3
Genes (6): ZIC5, DDX31, EOMES, BARHL1, NNAT, GJD2
